Paper: PMC12903706
Source: Rummagene, which extracts columns of genes from supplementary tables. Genes are given as human symbols even where the study used another organism, and not in the table's order.

Column: 12967_2025_7548_MOESM1_ESM.docx-1-Gene_name
Genes (8): HMOX1 NQO1 SOX2 ABCA1 SOCS3 GAPDH CAT SOD2
